Paper: PMC12000497
Source: Rummagene, which extracts columns of genes from supplementary tables. Genes are given as human symbols even where the study used another organism, and not in the table's order.

Column: 12672_2025_Article_2305.nxml-Table_2-Gene; 12672_2025_Article_2305.nxml-Table_4-Gene
Genes (8): HNRNPC, IGF2BP1, IGF2BP2, IGF2BP3, METTL3, PRRC2A, TRMT112, VIRMA
